Paper: PMC12181569
Gene lists read by software from the paper's tables and supplementary files (Rummagene). Names were converted to human gene symbols, whatever the organism studied; row order is not kept.

Column: 11357_2024_1384_MOESM1_ESM.xlsx-Munka1-Symbol
Genes (115): ANG IGFBP2 PLAUR CTSB MMP2 IGFBP6 IL6ST FGF2 CTNNB1 WNT16 IL15 HMGB1 IGF1 VEGFA TNFRSF11B MMP10 PTGES GDF15 EGF PLAT IL10 CCL16 PECAM1 INHA VGF CCL1 KITLG CCL24 RPS6KA5 ICAM3 EREG ANGPTL4 IL1A CCL20 MIF CSF1 MMP14 IL2 CCL8 FGF1 SELPLG HGF CCL2 AXL IGFBP3 EDN1 CCL3 SEMA3F MMP13 DKK1 EGFR IL32 MMP1 TOX4 WNT2 JUN FAS CXCL1 CSF2RB MMP12 IL18 IL1B TUBGCP2 CST4 BMP2 ITPKA AREG CD9 PTBP1 ETS2 PAPPA FGF7 CXCL16 IGFBP1 IGFBP5 ACVR1B CXXC1 CXCL10 PGF CCL5 TNFRSF1B MMP3 ICAM1 NRG1 ITGA2 CXCL2 CCL4 SCAMP4 PTGER2 PIGF CXCL3 IL6 MMP9 TNF SERPINB4 CCL26 BMP6 IGFBP4 C3 TNFRSF10C CD55 SERPINE2 IL7 VEGFC IGFBP7 PLAU CCL7 ESM1 GMFG TNFRSF1A TIMP2 NAP1L4 GEM CSF2 IQGAP2

Column: 11357_2024_1384_MOESM1_ESM.xlsx-Munka1-SYMBOL_GenBank
Genes (120): CSF2 MMP10 CCL26 SERPINE1 CSF1 VEGFC CCL3 ACVR1B IL6ST PECAM1 GEM PLAU ANGPT1 CXCL12 IL2 CXCL1 CTNNB1 PTBP1 CSF2RB TNFRSF11B AREG TNFRSF10C FAS PTGER2 HMGB1 ANGPTL4 CXCL3 SEMA3F EGF IL10 PGF CD9 IL1A SELPLG IL32 BMP6 IL18 EDN1 IGF1 CD55 MMP14 TNF SCAMP4 IL15 MIF NAP1L4 PTGES IL7 TOX4 IGFBP7 FGF7 TNFRSF1B TNFRSF1A PAPPA CCL20 CXCL10 CTSB CCL7 EGFR VGF SERPINE2 ICAM1 IGFBP1 KITLG CCL1 IGFBP4 HGF CST4 MMP3 NRG1 ANG PLAT RPS6KA5 GMFG GDF15 IGFBP6 IL13 ICAM3 IL6 IL1B ITPKA SERPINB4 MMP13 CXCL2 MMP1 PIGF AXL FGF2 WNT16 MMP9 CCL4 MMP12 WNT2 VEGFA EREG CCL24 CCL5 DKK1 ESM1 CXXC1 INHA IQGAP2 BMP2 C3 TUBGCP2 IGFBP3 CCL13 JUN IGFBP2 ETS2 MMP2 CCL16 ITGA2 FGF1 IGFBP5 CXCL16 CCL8 PLAUR TIMP2 CCL2

Column: 11357_2024_1384_MOESM1_ESM.xlsx-Munka1-symbol_biomaRt
Genes (117): CSF1 SELPLG TNFRSF1B NAP1L4 CSF2 BMP6 MMP3 NRG1 CXXC1 EGFR CCL8 MMP9 TNFRSF1A CCL24 CD55 ETS2 IL2 CCL20 IGF1 CCL13 GDF15 IL1B CTNNB1 FGF7 IL7 PTBP1 PTGES GEM CSF2RB TNF IGFBP5 PLAT IGFBP6 FAS RAVER1 EDN1 IL15 ICAM1 CCL3L3 WNT2 EGF IGFBP3 PLAUR IGFBP1 RPS6KA5 CCL2 FGF1 GMFG TIMP2 IL1A PTGER2 ACVR1B CCL7 MMP14 AREG SERPINE2 CCL16 VEGFC ITGA2 PECAM1 HMGB1 PLAU SEMA3F VEGFA IGFBP7 ANG PAPPA SCAMP4 CCL5 ANGPT1 CXCL1 PIGF HGF KITLG IGFBP2 CXCL12 CCL4 IGFBP4 CXCL10 CD9 MMP10 IL18 TNFRSF10C INHA WNT16 IL6ST CXCL2 MIF ANGPTL4 CXCL16 PGF IQGAP2 TNFRSF11B MMP13 JUN MMP1 SERPINE1 CCL1 EREG MMP2 SERPINB4 ITPKA TUBGCP2 ESM1 DKK1 IL10 C3 TOX4 IL6 CCL26 AXL BMP2 CST4 FGF2 IL13 MMP12 CXCL3

Column: 11357_2024_1384_MOESM1_ESM.xlsx-Munka1-ensemblID
Genes (110): INHA IGFBP6 PTBP1 ANGPTL4 WNT2 HGF C3 RPS6KA5 TOX4 ACVR1B MMP9 CSF2RB SERPINE1 IL2 AREG CCL1 CXCL2 IGFBP2 JUN IL18 PGF VEGFA MMP3 IL6 MMP14 NRG1 IQGAP2 SEMA3F MMP12 PLAUR ANGPT1 EGFR CCL26 BMP2 SELPLG CXCL16 IL1B ICAM1 ESM1 MMP2 PLAT FGF2 RAVER1 IL7 CXCL1 CCL24 CSF2 GDF15 CCL13 ETS2 PAPPA CTNNB1 MMP1 MMP10 DKK1 IGFBP3 ITPKA EGF IL10 PTGER2 IL6ST IGFBP5 CXCL10 VEGFC FAS CXCL12 SERPINE2 PIGF SERPINB4 IL1A FGF1 TNFRSF1B GMFG GEM CXCL3 FGF7 TNFRSF11B CXXC1 EREG ANG IGFBP7 HMGB1 CSF1 PECAM1 CCL20 PLAU AXL IGFBP1 IL13 TIMP2 ITGA2 BMP6 CCL7 CCL8 CST4 SCAMP4 IL15 CD9 TNFRSF10C IGF1 TNFRSF1A PTGES EDN1 CCL2 KITLG TUBGCP2 CD55 MMP13 IGFBP4 WNT16
